Paper: PMC10105958 (part 2 of 2)
Gene lists read by software from the paper's tables and supplementary files (Rummagene). Names were converted to human gene symbols, whatever the organism studied; row order is not kept.

Column: 12931_2023_2417_MOESM1_ESM.xlsx-A549KDvsA549_deg_all-gene_id
Genes (1580): A1CF, AAAS, ABCA1, ABCB1, ABCB9, ABCC4, ABCD1, ABCG1, ABCG4, ABLIM3, ACER2, ACHE, ACKR3, ACOX2, ACSM4, ACTBL2, ADAM19, ADAMTS1, ADAMTS15, ADAMTS7, ADAMTS9, ADARB1, ADCYAP1R1, ADGRE1, ADGRE2, ADGRF4, ADGRG2, ADGRG6, ADGRL2, ADM5, ADRA2A, ADRB1, ADRB2, AFG1L, AGAP2, AGTR1, AKAP12, AKAP6, AKR1B1, ALDH16A1, ALOX5, ALOXE3, ALPK2, ALPK3, ALYREF, AMIGO1, AMOT, AMPD3, AMY2B, ANGPTL4, ANK1, ANK2, ANKRD2, ANKRD34A, ANKRD46, ANKS4B, ANLN, ANP32E, ANPEP, ANTXR2, ANXA10, ANXA13, AOC2, AOX1, APBB1IP, APOBEC3B, APOC1, APOH, APOLD1, ARB2A, ARC, ARHGAP11A, ARHGAP19, ARHGAP26, ARHGAP4, ARHGAP9, ARHGEF37, ARL17B, ARL4D, ARMCX1, ARMH1, ARMH4, ARRDC4, ARSB, ASB2, ASCL1, ASCL2, ASGR1, ASPHD2, ASPM, ATAD2, ATAD5, ATF5, ATOH7, ATOSA, ATOSB, ATP10A, ATP2B4, ATP6V0D2, ATP6V1E2, AURKA, AURKB, AVPR1A, B3GNT4, BAIAP3, BARD1, BATF2, BCAS1, BCAS3, BCL2L10, BCO1, BCORL1, BDKRB2, BDNF, BEGAIN, BEND4, BEX2, BEX4, BHLHA15, BHLHE41, BICC1, BIRC5, BLM, BMF, BMP2, BMP4, BMP5, BRCA1, BRINP1, BRIP1, BTG1, BTG2, BTNL9, BUB1, BUB1B, C11orf87, C1QL1, C1orf116, C1orf226, C21orf58, C4BPA, C4BPB, C5, C6orf52, C8orf48, CACNA1A, CACNA1B, CACNA2D1, CACNB3, CACNG4, CADM1, CADM2, CALB1, CALB2, CALCB, CALCOCO1, CALHM5, CALML4, CAMK1D, CAMSAP3, CARD14, CASKIN1, CASP4, CATSPERG, CAVIN3, CBARP, CBFA2T3, CCBE1, CCDC121, CCDC126, CCDC150, CCDC169, CCDC18, CCDC184, CCDC34, CCDC87, CCDC91, CCDC92B, CCL2, CCL20, CCL26, CCL5, CCN3, CCNA2, CCNB1, CCNB2, CCND2, CCND3, CCNF, CCNI2, CCNO, CCRL2, CD163L1, CD274, CD33, CD6, CD70, CD82, CDC20, CDC25C, CDC42EP3, CDC45, CDCA3, CDCA5, CDCA7, CDCA8, CDCP1, CDH1, CDH19, CDIP1, CDK1, CDK5R2, CDKAL1, CDKN1A, CDKN1C, CDKN2C, CDKN3, CDS1, CDX2, CDYL2, CEACAM1, CECR2, CELSR1, CEMIP, CENPA, CENPE, CENPF, CENPH, CENPI, CENPK, CENPM, CENPN, CENPO, CENPU, CENPVL3, CENPW, CEP112, CEP128, CEP135, CEP55, CES1, CFAP251, CGNL1, CHAF1A, CHGA, CHL1, CHPF, CHRD, CHRM4, CHRNA4, CHRNA7, CHRNA9, CHRNB4, CHST1, CHST2, CHST6, CHSY3, CIP2A, CISH, CIT, CITED2, CITED4, CKAP2L, CKS1B, CKS2, CLDN2, CLDN7, CLEC19A, CLEC4E, CLGN, CLMP, CLN6, CLSPN, CLTRN, CLYBL, CMIP, CMKLR2, CNTFR, CNTN1, CNTNAP2, COL12A1, COL13A1, COL17A1, COL1A1, COL20A1, COL21A1, COL26A1, COL4A1, COL4A2, COL4A5, COL4A6, COL5A1, COL6A1, COL6A2, COMMD1, COQ7, COX6B2, CP, CPA4, CPEB3, CPLX2, CPM, CPQ, CPS1, CREB3L1, CREBRF, CREG2, CRISPLD2, CRTAC1, CSF1R, CSF2, CSGALNACT1, CST1, CX3CL1, CXCR4, CYB5R1, CYGB, CYP1A1, CYP24A1, CYP26A1, CYP27C1, CYP4F2, CYRIA, CYS1, CYSRT1, DACT1, DACT3, DAPK1, DARS2, DBF4B, DCAF12L2, DCDC2, DDAH1, DDC, DDX3Y, DEF6, DENND2C, DEPDC1, DEPDC1B, DEPP1, DET1, DGAT2, DGKA, DHFR, DHRS2, DHRS9, DHRSX, DIAPH2, DIAPH3, DIO2, DIRAS1, DKK3, DLC1, DLGAP5, DLL1, DLX3, DMBT1, DMC1, DMRTA1, DMRTA2, DNA2, DNAH2, DNAH3, DNAH5, DNAJC12, DNMT1, DOCK1, DOCK8, DPF3, DPH6, DPYD, DPYSL3, DRAXIN, DSCAML1, DSEL, DTX1, DTYMK, DUSP15, DUSP2, DUSP26, DUT, DYDC2, DYRK3, E2F1, E2F8, EARS2, ECM1, ECT2, EDN1, EDN2, EFEMP2, EFHB, EFNA1, EFNA3, EFNB1, EFNB3, EGLN3, EGR1, EHF, EIF1AY, EIF5A, ELFN1, ELL2, ELMO1, ELMOD1, ELOVL2, ELOVL3, ELOVL4, EML4, EMP1, EN2, ENHO, ENOSF1, ENOX1, ENOX2, ENPP4, ENTREP2, EPB41L4A, EPHA4, EPHB3, EPHB6, EPPK1, ERVMER34-1, ESCO2, ESPL1, EXO1, EXOC4, EXOC6, EXOC6B, EYA2, F5, FAM131B, FAM171A2, FAM174B, FAM181B, FAM221A, FAM234B, FAM43A, FAM43B, FANCA, FANCC, FANCD2, FANCI, FARS2, FAS, FAT3, FBXL16, FBXO2, FBXO43, FBXO5, FBXW10, FER, FEZ1, FGA, FGB, FGF12, FGFR1, FGG, FGGY, FGL1, FHIP1A, FIRRM, FLNC, FLRT2, FOS, FOSB, FOXA3, FOXM1, FOXO4, FRAS1, FRMD3, FRMD6, FRMPD3, FST, FSTL5, FUT1, FUT3, FXYD2, FXYD6, FZD9, GABRA3, GABRQ, GADD45A, GAL, GAL3ST1, GALNT16, GALNT2, GALNT5, GALNTL6, GARIN1A, GAS2L3, GATA2, GATA3, GATA5, GATA6, GBP3, GCOM1, GDF11, GDF6, GDF7, GDNF, GDPD1, GEMIN8, GEN1, GFRA2, GINS1, GINS2, GIPR, GJA3, GJB2, GJB3, GKN2, GLB1L, GLI1, GLIPR1, GLUL, GMDS, GNG2, GNGT2, GOLGA8G, GOLT1A, GPC2, GPC6, GPR132, GPR150, GPR155, GPR176, GPR179, GPR20, GPR35, GPR45, GPR87, GPRC5A, GPRIN2, GRAMD2B, GRB14, GREB1, GREM1, GRIP1, GRIP2, GRK4, GRM4, GTSE1, GUCY1A2, H1-2, H2AC20, H2AC6, H2AX, H2AZ1, H2BC15, H2BC5, H3Y1, H4C8, HAND1, HAP1, HAPLN2, HAPLN3, HAVCR2, HBEGF, HCLS1, HDAC4, HDAC5, HECA, HECW2, HES2, HES7, HEY1, HIC1, HIRIP3, HJURP, HK2, HLA-B, HLA-E, HLF, HMCN2, HMGB1, HMGB2, HMGCLL1, HMGN2, HMMR, HMOX1, HMX1, HNRNPA2B1, HNRNPA3, HNRNPD, HNRNPDL, HNRNPH1, HOGA1, HOOK1, HOXA13, HOXB13, HOXB5, HOXC10, HOXC11, HOXC13, HOXC6, HOXC8, HOXD10, HP1BP3, HPCAL4, HPD, HPGD, HRCT1, HRNR, HSD11B2, HSD17B6, HSPA6, HSPB8, HYAL1, IAH1, ICAM5, ID2, ID4, IER5L, IFFO1, IFI16, IFI44, IFI6, IFIT1, IFIT2, IFIT3, IFITM10, IFT122, IFT172, IGDCC4, IGFL2, IGSF1, IGSF11, IL1A, IL1B, IL1R1, IL33R, IL6, IL7R, ILDR2, IMMP2L, INCENP, INKA1, INPP5D, INSYN2B, IQCH, IQGAP2, IQGAP3, IRF4, IRF8, IRX3, IRX4, ISG15, ISL1, ISM2, ITGAX, ITGB3BP, ITGB4, ITGBL1, ITPKA, ITPKB, JCAD, KANK3, KAT2B, KCNA2, KCNA7, KCNC3, KCNE4, KCNH2, KCNJ11, KCNJ12, KCNJ16, KCNJ4, KCNK13, KCNK6, KCNMB4, KCNQ5, KCNS2, KCNS3, KCNV1, KDM5D, KDM7A, KIAA0319, KIF11, KIF14, KIF15, KIF17, KIF18A, KIF18B, KIF20A, KIF20B, KIF22, KIF23, KIF24, KIF26B, KIF2C, KIF4A, KIFC1, KISS1, KITLG, KLF10, KLF14, KLF6, KLF9, KLHDC8B, KLHL24, KLHL30, KLHL35, KLRG2, KNDC1, KNL1, KNTC1, KRABD3, KRT15, KRT18, KRT34, KRT4, KRT80, KRTAP2-3, KRTAP3-1, KRTAP4-4, L1CAM, LACC1, LAMA4, LAMB3, LAMC2, LAPTM5, LARGE1, LCE3D, LCP1, LDAF1, LEPR, LGALS3, LGALS3BP, LGI2, LGI3, LHX6, LHX8, LHX9, LIF, LIG1, LIMA1, LIN7A, LMNB1, LMO2, LOC102723713, LOC389831, LPAR6, LPP, LRATD1, LRATD2, LRFN1, LRFN3, LRRC10B, LRRC3, LRRC56, LRRC73, LRRIQ3, LSAMP, LTBP1, LYG2, LYNX1, LYNX1-SLURP2, LYPD1, LYPD3, LYPD6, MAD2L1, MAFA, MAGEA3, MAGEA6, MAGEB6, MAGED4, MAGED4B, MAGEH1, MAGOH, MAGOHB, MALT1, MAMSTR, MAOA, MAP2, MAPK15, MAPK8IP1, MARCHF9, MAST1, MCC, MCM10, MCM2, MCM3, MCM4, MCM5, MCM6, MCM7, MDFI, MDGA1, MDM2, MED12L, MED30, MEFV, MELK, METRNL, MEX3B, MFGE8, MGAM, MGMT, MICB, MID1, MIS18BP1, MKI67, MLF1, MMP2, MMP24, MMP9, MN1, MND1, MNS1, MOCS1, MOXD1, MPC1, MPP7, MPV17L, MR1, MROH2A, MROH8, MRPL48, MRPS28, MSRB3, MSX1, MSX2, MT1A, MT2A, MTBP, MTFR2, MTSS1, MTURN, MTUS1, MUC13, MUC16, MUC3A, MUC5AC, MUC5B, MXD1, MXD3, MYBL2, MYCL, MYH15, MYL9, MYO1B, MYORG, MYPN, NANOS1, NAP1L3, NAP1L5, NATD1, NBEA, NBN, NCAPD2, NCAPD3, NCAPG, NCAPG2, NCAPH, NCAPH2, NCF2, NCOA5, NCR3LG1, NDC1, NDC80, NDN, NDUFA9, NEBL, NECAB2, NECTIN4, NEFL, NEFM, NEIL3, NEK2, NEMP1, NEU1, NEURL1, NEUROG2, NFKB1, NGFR, NHLRC1, NID1, NID2, NIPAL1, NIPAL4, NKAIN4, NKX1-2, NKX2-1, NKX2-3, NKX2-4, NKX2-5, NKX2-8, NKX3-2, NKX6-1, NLGN2, NLGN4Y, NLRC4, NLRP1, NMRK1, NMUR2, NOG, NOVA2, NPAS1, NPC1L1, NPC2, NPL, NPNT, NPPC, NPY4R2, NR4A1, NR4A3, NR5A2, NRIP3, NRN1, NSD2, NSG1, NSMF, NT5E, NTN1, NTN4, NTRK1, NTRK3, NTS, NTSR1, NUBPL, NUDT1, NUDT15, NUF2, NUP107, NUP210, NUP35, NUSAP1, NXPH3, NYNRIN, OASL, OCEL1, OGDHL, OIP5, OLFML3, OLIG1, OLR1, OR1F1, OR51B5, ORAI3, OSBPL6, OSCAR, OTULINL, OTX1, OVOL2, P3H2, PAOX, PARD3B, PARD6G, PARPBP, PATJ, PAX6, PAX9, PBK, PBX1, PCDH1, PCDH10, PCDH7, PCDH9, PCDHA3, PCDHA4, PCDHA5, PCDHAC2, PCDHB16, PCDHB6, PCED1B, PCLAF, PCSK5, PDCD1LG2, PDE11A, PDE1C, PDE2A, PDE3A, PDE4D, PDE7B, PDGFD, PDLIM3, PDLIM5, PDP1, PDZK1, PDZK1IP1, PECR, PELI2, PER3, PFAS, PFKFB3, PGF, PGM2L1, PHETA1, PHF19, PHF24, PHOSPHO1, PHYHIP, PIF1, PIGU, PIK3C2B, PIK3IP1, PIK3R3, PIM1, PIMREG, PIP, PIR, PITX3, PIWIL4, PKDCC, PKMYT1, PLA1A, PLA2G4C, PLAT, PLCB2, PLCB4, PLCD1, PLCXD2, PLD5, PLEK2, PLEKHF1, PLEKHG5, PLEKHO2, PLIN2, PLK1, PLK4, PLLP, PLXNA3, PLXNA4, PLXNB3, PMAIP1, PNMA8A, PNPLA3, POC1A, PODXL, POGLUT3, POLA1, POLD1, POLE, POLE2, POLQ, PORCN, PPARA, PPFIA4, PPM1K, PPP1R14C, PPP1R16B, PPP1R3C, PPP1R3G, PPP2R5B, PRC1, PRDM1, PRDM8, PRIM2, PRIMA1, PRKAB2, PRKCA, PRKCB, PRKD1, PRODH, PRODH2, PROX1, PRR11, PRR18, PRRG4, PRRT4, PRSS3, PRSS56, PRX, PSG4, PSMC3IP, PSRC1, PTCHD4, PTGS1, PTGS2, PTK6, PTPN2, PTPRE, PTPRG, PTPRJ, PTPRN, PTPRR, PTTG1, PXDN, QPRT, QTMAN, RAB29, RAB30, RAB3A, RAB3B, RAB3D, RAB42, RAB6B, RAB9B, RABL3, RAD51AP1, RAD51B, RAD54B, RADX, RAET1E, RAET1L, RALGPS1, RAPGEF3, RAPGEF5, RASAL1, RASGRF2, RASGRP2, RASL11B, RASSF10, RASSF4, RBBP6, RBFOX3, RBL1, RBPMS, RCCD1, RCOR2, RERG, RET, RFC2, RFC5, RFPL2, RGMA, RGPD5, RGS16, RGS2, RGS5, RGS9, RGS9BP, RHOD, RIMBP3, RIMBP3B, RIN1, RMI2, RND2, RNF122, RNF125, RNF128, RNF150, RNF152, RNF182, RNF227, RNF43, ROBO1, ROPN1L, ROR2, RPL22L1, RPP25, RPS4Y1, RRAD, RRAGD, RRM1, RRM2, RSPO3, RSRC1, RTEL1, RTKN2, RTL5, RTN2, RTN4RL1, RTTN, RUMY2, RUNX2, RUVBL1, S100A2, S100P, S1PR2, S1PR3, SACK1D, SAGE1, SALL1, SAMD11, SAMD14, SAMD9, SAMD9L, SAPCD1, SAPCD2, SATB1, SBF2, SBK1, SBSN, SCARA3, SCFD2, SCG5, SCN1B, SCN3B, SCN4B, SCN5A, SCN9A, SDK2, SELPLG, SEMA3A, SEMA3C, SEMA3F, SEMA6A, SEMA7A, SEPTIN3, SEPTIN4, SERINC2, SERPINB5, SERPINB7, SERPINE2, SERTAD1, SESN2, SETBP1, SEZ6L2, SFRP1, SGCD, SGO1, SGO2, SGTB, SH3RF2, SHANK1, SHANK2, SHC3, SHC4, SHCBP1, SHF, SHISA2, SHISA8, SHOX2, SHROOM2, SIGLEC1, SIRT4, SIX1, SIX3, SIX4, SKA1, SKA3, SLAMF7, SLC12A8, SLC16A14, SLC16A2, SLC16A3, SLC16A6, SLC16A7, SLC17A3, SLC17A7, SLC1A1, SLC22A13, SLC22A17, SLC22A3, SLC23A1, SLC25A13, SLC25A18, SLC25A21, SLC27A1, SLC27A3, SLC28A3, SLC2A3, SLC2A4, SLC35D3, SLC39A11, SLC40A1, SLC43A1, SLC45A4, SLC4A1, SLC4A4, SLC52A1, SLC5A4, SLC6A13, SLC6A14, SLC6A8, SLC7A7, SLCO5A1, SLFN12L, SLIT2, SLIT3, SLITRK4, SMC1A, SMC2, SMC4, SMIM10L2A, SMIM10L2B, SMIM3, SMOC1, SMPD1, SMTNL2, SNAI2, SNAI3, SNPH, SNRPE, SNRPN, SORCS2, SORL1, SOWAHD, SOX21, SOX8, SPAAR, SPAG16, SPAG5, SPARC, SPATA17, SPATA18, SPC24, SPC25, SPEG, SPHK1, SPIDR, SPINK6, SPINT1, SPNS2, SPOCD1, SPRED3, SPRY1, SPRY3, SRMS, SRSF1, SRSF2, SRSF3, SRSF7, SSTR2, SSTR5, ST6GAL2, ST8SIA2, STAG1, STAT4, STC1, STIL, STK32B, STMN1, STON2, STX6, STX8, SULT1C2, SULT2B1, SUPT3H, SUSD6, SUV39H1, SVEP1, SYNDIG1, SYNE2, SYNGR4, SYT13, SYT6, SYTL5, TACC3, TACR2, TAF11L11, TAF11L12, TAF13, TBC1D2, TBC1D22A, TBC1D4, TBC1D5, TBCD, TBX2, TBX21, TBX6, TBXA2R, TCAF2, TCF19, TCHH, TCN1, TCP11L2, TCTN2, TDP1, TDRD9, TENM3, TENT5A, TENT5C, TESC, TFF1, TGM1, TGM2, THADA, THBD, THEMIS2, THOC6, THSD4, THSD7A, THY1, TICRR, TIMELESS, TIMP3, TINCR, TIPE3, TJP3, TK1, TLN2, TLR3, TLR4, TM4SF20, TM4SF4, TM7SF2, TMC8, TMCC3, TMEM102, TMEM106A, TMEM130, TMEM150A, TMEM151A, TMEM154, TMEM171, TMEM179, TMEM184A, TMEM221, TMEM237, TMEM243, TMEM37, TMEM38A, TMEM40, TMEM52, TMEM59L, TMEM74B, TMEM86A, TMSB4Y, TMTC2, TNC, TNF, TNFRSF10D, TNFRSF13C, TNFRSF1B, TNFRSF25, TNFSF15, TNFSF9, TNK1, TNNC1, TNS4, TOP2A, TOX, TOX3, TP53, TP53INP1, TP53INP2, TP53TG3D, TPBG, TPH1, TPPP, TPRG1L, TPX2, TRABD2A, TRAIP, TRAPPC9, TRDMT1, TRIB2, TRIM22, TRIM29, TRIM54, TRIM62, TRIM71, TRIM72, TRIM74, TRIP13, TRO, TROAP, TRPC6, TRPM6, TRPS1, TSC22D1, TSPAN1, TSPAN10, TSPAN18, TSPAN2, TSPAN5, TTC27, TTC28, TTK, TUBA1B, TUBGCP3, TXNIP, U2AF1, UBE2C, UBE2QL1, UBE2S, UBE2T, UCP2, UGT1A1, UGT1A6, UGT1A7, UGT1A9, UHRF1, ULBP2, ULBP3, UNC13D, UNC5B, UNK, UPK1B, UPK3B, USH1C, USH1G, USP2, USP6, USP9Y, UTRN, UTY, VANGL2, VAV3, VCAN, VDR, VEPH1, VGF, VIL1, VNN1, VPREB3, VPS13B, VPS52, VRK1, VRK2, VSIG1, WASF3, WDHD1, WDR4, WDR62, WDR76, WIPF3, WIPI1, WLS, WNT11, WNT2B, WNT5A, WNT7A, WNT9A, WSCD1, WWOX, XAGE1A, XAGE1B, XDH, XRCC2, XXYLT1, YPEL2, YPEL3, ZC4H2, ZCCHC18, ZCCHC24, ZDHHC11B, ZDHHC22, ZFHX2, ZFP69B, ZFY, ZFYVE1, ZGRF1, ZMAT3, ZNF10, ZNF221, ZNF28, ZNF280A, ZNF284, ZNF30, ZNF345, ZNF350, ZNF354C, ZNF365, ZNF367, ZNF391, ZNF416, ZNF420, ZNF432, ZNF44, ZNF440, ZNF468, ZNF485, ZNF502, ZNF511, ZNF525, ZNF528, ZNF529, ZNF540, ZNF568, ZNF570, ZNF571, ZNF583, ZNF585A, ZNF585B, ZNF600, ZNF613, ZNF616, ZNF697, ZNF704, ZNF711, ZNF774, ZNF808, ZNF813, ZNF816, ZNF829, ZNF841, ZNF843, ZNF845, ZNF850, ZNF853, ZNF880, ZNFX1, ZNRF3, ZRANB3, ZSCAN18, ZWINT

Column: 12931_2023_2417_MOESM1_ESM.xlsx-A549KDvsA549_deg_all-gene_name
Genes (1577): A1CF, AAAS, ABCA1, ABCB1, ABCB9, ABCC4, ABCD1, ABCG1, ABCG4, ABLIM3, ACER2, ACHE, ACKR3, ACOX2, ACSM4, ACTBL2, ADAM19, ADAMTS1, ADAMTS15, ADAMTS7, ADAMTS9, ADARB1, ADCYAP1R1, ADGRE1, ADGRE2, ADGRF4, ADGRG2, ADGRG6, ADGRL2, ADM5, ADRA2A, ADRB1, ADRB2, AFG1L, AGAP2, AGTR1, AKAP12, AKAP6, AKR1B1, ALDH16A1, ALOX5, ALOXE3, ALPK2, ALPK3, ALYREF, AMIGO1, AMOT, AMPD3, AMY2B, ANGPTL4, ANK1, ANK2, ANKRD2, ANKRD34A, ANKRD46, ANKS4B, ANLN, ANP32E, ANPEP, ANTXR2, ANXA10, ANXA13, AOC2, AOX1, APBB1IP, APOBEC3B, APOC1, APOH, APOLD1, ARB2A, ARC, ARHGAP11A, ARHGAP19, ARHGAP26, ARHGAP4, ARHGAP9, ARHGEF37, ARL17B, ARL4D, ARMCX1, ARMH1, ARMH4, ARRDC4, ARSB, ASB2, ASCL1, ASCL2, ASGR1, ASPHD2, ASPM, ATAD2, ATAD5, ATF5, ATOH7, ATOSA, ATOSB, ATP10A, ATP2B4, ATP6V0D2, ATP6V1E2, AURKA, AURKB, AVPR1A, B3GNT4, BAIAP3, BARD1, BATF2, BCAS1, BCAS3, BCL2L10, BCO1, BCORL1, BDKRB2, BDNF, BEGAIN, BEND4, BEX2, BEX4, BHLHA15, BHLHE41, BICC1, BIRC5, BLM, BMF, BMP2, BMP4, BMP5, BRCA1, BRINP1, BRIP1, BTG1, BTG2, BTNL9, BUB1, BUB1B, C11orf87, C1QL1, C1orf116, C1orf226, C21orf58, C4BPA, C4BPB, C5, C6orf52, C8orf48, CACNA1A, CACNA1B, CACNA2D1, CACNB3, CACNG4, CADM1, CADM2, CALB1, CALB2, CALCB, CALCOCO1, CALHM5, CALML4, CAMK1D, CAMSAP3, CARD14, CASKIN1, CASP4, CATSPERG, CAVIN3, CBARP, CBFA2T3, CCBE1, CCDC121, CCDC126, CCDC150, CCDC169, CCDC18, CCDC184, CCDC34, CCDC87, CCDC91, CCDC92B, CCL2, CCL20, CCL26, CCL5, CCNA2, CCNB1, CCNB2, CCND2, CCND3, CCNF, CCNI2, CCNO, CCRL2, CD163L1, CD274, CD33, CD6, CD70, CD82, CDC20, CDC25C, CDC42EP3, CDC45, CDCA3, CDCA5, CDCA7, CDCA8, CDCP1, CDH1, CDH19, CDIP1, CDK1, CDK5R2, CDKAL1, CDKN1A, CDKN1C, CDKN2C, CDKN3, CDS1, CDX2, CDYL2, CEACAM1, CECR2, CELSR1, CEMIP, CENPA, CENPE, CENPF, CENPH, CENPI, CENPK, CENPM, CENPN, CENPO, CENPU, CENPVL3, CENPW, CEP112, CEP128, CEP135, CEP55, CES1, CFAP251, CGNL1, CHAF1A, CHGA, CHL1, CHPF, CHRD, CHRM4, CHRNA4, CHRNA7, CHRNA9, CHRNB4, CHST1, CHST2, CHST6, CHSY3, CIP2A, CISH, CIT, CITED2, CITED4, CKAP2L, CKS1B, CKS2, CLDN2, CLDN7, CLEC19A, CLEC4E, CLGN, CLMP, CLN6, CLSPN, CLTRN, CLYBL, CMIP, CMKLR2, CNTFR, CNTN1, CNTNAP2, COL12A1, COL13A1, COL17A1, COL1A1, COL20A1, COL21A1, COL26A1, COL4A1, COL4A2, COL4A5, COL4A6, COL5A1, COL6A1, COL6A2, COMMD1, COQ7, COX6B2, CP, CPA4, CPEB3, CPLX2, CPM, CPQ, CPS1, CREB3L1, CREBRF, CREG2, CRISPLD2, CRTAC1, CSF1R, CSF2, CSGALNACT1, CST1, CX3CL1, CXCR4, CYB5R1, CYGB, CYP1A1, CYP24A1, CYP26A1, CYP27C1, CYP4F2, CYRIA, CYS1, CYSRT1, DACT1, DACT3, DAPK1, DARS2, DBF4B, DCAF12L2, DCDC2, DDAH1, DDC, DDX3Y, DEF6, DENND2C, DEPDC1, DEPDC1B, DEPP1, DET1, DGAT2, DGKA, DHFR, DHRS2, DHRS9, DHRSX, DIAPH2, DIAPH3, DIO2, DIRAS1, DKK3, DLC1, DLGAP5, DLL1, DLX3, DMBT1, DMC1, DMRTA1, DMRTA2, DNA2, DNAH2, DNAH3, DNAH5, DNAJC12, DNMT1, DOCK1, DOCK8, DPF3, DPH6, DPYD, DPYSL3, DRAXIN, DSCAML1, DSEL, DTX1, DTYMK, DUSP15, DUSP2, DUSP26, DUT, DYDC2, DYRK3, E2F1, E2F8, EARS2, ECM1, ECT2, EDN1, EDN2, EFEMP2, EFHB, EFNA1, EFNA3, EFNB1, EFNB3, EGLN3, EGR1, EHF, EIF1AY, EIF5A, ELFN1, ELL2, ELMO1, ELMOD1, ELOVL2, ELOVL3, ELOVL4, EML4, EMP1, EN2, ENHO, ENOSF1, ENOX1, ENOX2, ENPP4, ENTREP2, EPB41L4A, EPHA4, EPHB3, EPHB6, EPPK1, ERVMER34-1, ESCO2, ESPL1, EXO1, EXOC4, EXOC6, EXOC6B, EYA2, F5, FAM131B, FAM171A2, FAM174B, FAM181B, FAM221A, FAM234B, FAM43A, FAM43B, FANCA, FANCC, FANCD2, FANCI, FARS2, FAS, FAT3, FBXL16, FBXO2, FBXO43, FBXO5, FBXW10, FER, FEZ1, FGA, FGB, FGF12, FGFR1, FGG, FGGY, FGL1, FHIP1A, FIRRM, FLNC, FLRT2, FOS, FOSB, FOXA3, FOXM1, FOXO4, FRAS1, FRMD3, FRMD6, FRMPD3, FST, FSTL5, FUT1, FUT3, FXYD2, FXYD6, FZD9, GABRA3, GABRQ, GADD45A, GAL, GAL3ST1, GALNT16, GALNT2, GALNT5, GALNTL6, GARIN1A, GAS2L3, GATA2, GATA3, GATA5, GATA6, GBP3, GCOM1, GDF11, GDF6, GDF7, GDNF, GDPD1, GEMIN8, GEN1, GFRA2, GINS1, GINS2, GIPR, GJA3, GJB2, GJB3, GKN2, GLB1L, GLI1, GLIPR1, GLUL, GMDS, GNG2, GNGT2, GOLGA8G, GOLT1A, GPC2, GPC6, GPR132, GPR150, GPR155, GPR176, GPR179, GPR20, GPR35, GPR45, GPR87, GPRC5A, GPRIN2, GRAMD2B, GRB14, GREB1, GREM1, GRIP1, GRIP2, GRK4, GRM4, GTSE1, GUCY1A2, H1-2, H2AC20, H2AC6, H2AX, H2AZ1, H2BC15, H2BC5, H3C2, H3Y1, H4C8, HAND1, HAP1, HAPLN2, HAPLN3, HAVCR2, HBEGF, HCLS1, HDAC4, HDAC5, HECA, HECW2, HES2, HES7, HEY1, HIC1, HIRIP3, HJURP, HK2, HLA-B, HLA-E, HLF, HMCN2, HMGB1, HMGB2, HMGCLL1, HMGN2, HMMR, HMOX1, HMX1, HNRNPA2B1, HNRNPA3, HNRNPD, HNRNPDL, HNRNPH1, HOGA1, HOOK1, HOXA13, HOXB13, HOXB5, HOXC10, HOXC11, HOXC13, HOXC6, HOXC8, HOXD10, HP1BP3, HPCAL4, HPD, HPGD, HRCT1, HRNR, HSD11B2, HSD17B6, HSPA6, HSPB8, HYAL1, IAH1, ICAM5, ID2, ID4, IER5L, IFFO1, IFI16, IFI44, IFI6, IFIT1, IFIT2, IFIT3, IFITM10, IFT122, IFT172, IGDCC4, IGFL2, IGSF1, IGSF11, IL1A, IL1B, IL1R1, IL33R, IL6, IL7R, ILDR2, IMMP2L, INCENP, INKA1, INPP5D, INSYN2B, IQCH, IQGAP2, IQGAP3, IRF4, IRF8, IRX3, IRX4, ISG15, ISL1, ISM2, ITGAX, ITGB3BP, ITGB4, ITGBL1, ITPKA, ITPKB, JCAD, KANK3, KAT2B, KCNA2, KCNA7, KCNC3, KCNE4, KCNH2, KCNJ11, KCNJ12, KCNJ16, KCNJ4, KCNK13, KCNK6, KCNMB4, KCNQ5, KCNS2, KCNS3, KCNV1, KDM5D, KDM7A, KIAA0319, KIF11, KIF14, KIF15, KIF17, KIF18A, KIF18B, KIF20A, KIF20B, KIF22, KIF23, KIF24, KIF26B, KIF2C, KIF4A, KIFC1, KISS1, KITLG, KLF10, KLF14, KLF6, KLF9, KLHDC8B, KLHL24, KLHL30, KLHL35, KLRG2, KNDC1, KNL1, KNTC1, KRABD3, KRT15, KRT18, KRT34, KRT4, KRT80, KRTAP2-3, KRTAP3-1, KRTAP4-4, L1CAM, LACC1, LAMA4, LAMB3, LAMC2, LAPTM5, LARGE1, LCE3D, LCP1, LDAF1, LEPR, LGALS3, LGALS3BP, LGI2, LGI3, LHX6, LHX8, LHX9, LIF, LIG1, LIMA1, LIN7A, LMNB1, LMO2, LPAR6, LPP, LRATD1, LRATD2, LRFN1, LRFN3, LRRC10B, LRRC3, LRRC56, LRRC73, LRRIQ3, LSAMP, LTBP1, LYG2, LYNX1, LYNX1-SLURP2, LYPD1, LYPD3, LYPD6, MAD2L1, MAFA, MAGEA3, MAGEA6, MAGEB6, MAGED4, MAGED4B, MAGEH1, MAGOH, MAGOHB, MALT1, MAMSTR, MAOA, MAP2, MAPK15, MAPK8IP1, MAST1, MCC, MCM10, MCM2, MCM3, MCM4, MCM5, MCM6, MCM7, MDFI, MDGA1, MDM2, MED12L, MED30, MEFV, MELK, METRNL, MEX3B, MFGE8, MGAM, MGMT, MICB, MID1, MIS18BP1, MKI67, MLF1, MMP2, MMP24, MMP9, MN1, MND1, MNS1, MOCS1, MOXD1, MPC1, MPP7, MPV17L, MR1, MROH2A, MROH8, MRPL48, MRPS28, MSRB3, MSX1, MSX2, MT1A, MT2A, MTBP, MTFR2, MTSS1, MTURN, MTUS1, MUC13, MUC16, MUC3A, MUC5AC, MUC5B, MXD1, MXD3, MYBL2, MYCL, MYH15, MYL9, MYO1B, MYORG, MYPN, NANOS1, NAP1L3, NAP1L5, NATD1, NBEA, NBN, NCAPD2, NCAPD3, NCAPG, NCAPG2, NCAPH, NCAPH2, NCF2, NCOA5, NCR3LG1, NDC1, NDC80, NDN, NDUFA9, NEBL, NECAB2, NECTIN4, NEFL, NEFM, NEIL3, NEK2, NEMP1, NEU1, NEURL1, NEUROG2, NFKB1, NGFR, NHLRC1, NID1, NID2, NIPAL1, NIPAL4, NKAIN3, NKAIN4, NKX1-2, NKX2-1, NKX2-3, NKX2-4, NKX2-5, NKX2-8, NKX3-2, NKX6-1, NLGN2, NLGN4Y, NLRC4, NLRP1, NMRK1, NMUR2, NOG, NOVA2, NOX5, NPAS1, NPC1L1, NPC2, NPL, NPNT, NPPC, NPY4R2, NR4A1, NR4A3, NR5A2, NRIP3, NRN1, NSD2, NSG1, NSMF, NT5E, NTN1, NTN4, NTRK1, NTRK3, NTS, NTSR1, NUBPL, NUDT1, NUDT15, NUF2, NUP107, NUP210, NUP35, NUSAP1, NXPH3, NYNRIN, OASL, OCEL1, OGDHL, OIP5, OLFML3, OLIG1, OLR1, OR1F1, OR51B5, ORAI3, OSBPL6, OSCAR, OTULINL, OTX1, OVOL2, P3H2, PAOX, PARD3B, PARD6G, PARPBP, PATJ, PAX6, PAX9, PBK, PBX1, PCDH1, PCDH10, PCDH7, PCDH9, PCDHA3, PCDHA4, PCDHA5, PCDHAC2, PCDHB16, PCDHB6, PCED1B, PCLAF, PCSK5, PDCD1LG2, PDE11A, PDE1C, PDE2A, PDE3A, PDE4D, PDE7B, PDGFD, PDLIM3, PDLIM5, PDP1, PDZK1, PDZK1IP1, PECR, PELI2, PER3, PFAS, PFKFB3, PGF, PGM2L1, PHETA1, PHF19, PHF24, PHOSPHO1, PHYHIP, PIF1, PIGU, PIK3C2B, PIK3IP1, PIK3R3, PIM1, PIMREG, PIP, PIR, PITX3, PIWIL4, PKDCC, PKMYT1, PLA1A, PLA2G4C, PLAT, PLCB2, PLCB4, PLCD1, PLCXD2, PLD5, PLEK2, PLEKHF1, PLEKHG5, PLEKHO2, PLIN2, PLK1, PLK4, PLLP, PLXNA3, PLXNA4, PLXNB3, PMAIP1, PNMA8A, PNPLA3, POC1A, PODXL, POGLUT3, POLA1, POLD1, POLE, POLE2, POLQ, PORCN, PPARA, PPFIA4, PPM1K, PPP1R14C, PPP1R16B, PPP1R3C, PPP1R3G, PPP2R5B, PRC1, PRDM1, PRDM8, PRIM2, PRIMA1, PRKAB2, PRKCA, PRKCB, PRKD1, PRODH, PRODH2, PROX1, PRR11, PRR18, PRRG4, PRRT4, PRSS3, PRSS56, PRX, PSG4, PSMC3IP, PSRC1, PTCHD4, PTGS1, PTGS2, PTK6, PTPN2, PTPRE, PTPRG, PTPRJ, PTPRN, PTPRR, PTTG1, PXDN, QPRT, QTMAN, RAB29, RAB30, RAB3A, RAB3B, RAB3D, RAB42, RAB6B, RAB9B, RABL3, RAD51AP1, RAD51B, RAD54B, RADX, RAET1E, RAET1L, RALGPS1, RAPGEF3, RAPGEF5, RASAL1, RASGRF2, RASGRP2, RASL11B, RASSF10, RASSF4, RBBP6, RBFOX3, RBL1, RBPMS, RCCD1, RCOR2, RERG, RET, RFC2, RFC5, RFPL2, RGMA, RGPD5, RGS16, RGS2, RGS5, RGS9, RGS9BP, RHOD, RIMBP3, RIMBP3B, RIN1, RMI2, RND2, RNF122, RNF125, RNF128, RNF150, RNF152, RNF182, RNF227, RNF43, ROBO1, ROPN1L, ROR2, RPL22L1, RPP25, RPS4Y1, RRAD, RRAGD, RRM1, RRM2, RSPO3, RSRC1, RTEL1, RTKN2, RTL5, RTN2, RTN4RL1, RTTN, RUMY2, RUNX2, RUVBL1, S100A2, S100P, S1PR2, S1PR3, SACK1D, SAGE1, SALL1, SAMD11, SAMD14, SAMD9, SAMD9L, SAPCD1, SAPCD2, SATB1, SBF2, SBK1, SBSN, SCARA3, SCFD2, SCG5, SCN1B, SCN3B, SCN4B, SCN5A, SCN9A, SDK2, SELPLG, SEMA3A, SEMA3C, SEMA3F, SEMA6A, SEMA7A, SERINC2, SERPINB5, SERPINB7, SERPINE2, SERTAD1, SESN2, SETBP1, SEZ6L2, SFRP1, SGCD, SGO1, SGO2, SGTB, SH3RF2, SHANK1, SHANK2, SHC3, SHC4, SHCBP1, SHF, SHISA2, SHISA8, SHOX2, SHROOM2, SIGLEC1, SIRT4, SIX1, SIX3, SIX4, SKA1, SKA3, SLAMF7, SLC12A8, SLC16A14, SLC16A2, SLC16A3, SLC16A6, SLC16A7, SLC17A3, SLC17A7, SLC1A1, SLC22A13, SLC22A17, SLC22A3, SLC23A1, SLC25A13, SLC25A18, SLC25A21, SLC27A1, SLC27A3, SLC28A3, SLC2A3, SLC2A4, SLC35D3, SLC39A11, SLC40A1, SLC43A1, SLC45A4, SLC4A1, SLC4A4, SLC52A1, SLC5A4, SLC6A13, SLC6A14, SLC6A8, SLC7A7, SLCO5A1, SLFN12L, SLIT2, SLIT3, SLITRK4, SMC1A, SMC2, SMC4, SMIM10L2A, SMIM10L2B, SMIM3, SMOC1, SMPD1, SMTNL2, SNAI2, SNAI3, SNPH, SNRPE, SNRPN, SORCS2, SORL1, SOWAHD, SOX21, SOX8, SPAAR, SPAG16, SPAG5, SPARC, SPATA17, SPATA18, SPC24, SPC25, SPEG, SPHK1, SPIDR, SPINK6, SPINT1, SPNS2, SPOCD1, SPRED3, SPRY1, SPRY3, SRMS, SRSF1, SRSF2, SRSF3, SRSF7, SSTR2, SSTR5, ST6GAL2, ST8SIA2, STAG1, STAT4, STC1, STIL, STK32B, STMN1, STON2, STX6, STX8, SULT1C2, SULT2B1, SUPT3H, SUSD6, SUV39H1, SVEP1, SYNDIG1, SYNE2, SYNGR4, SYT13, SYT6, SYTL5, TACC3, TACR2, TAF11L11, TAF11L12, TAF13, TBC1D2, TBC1D22A, TBC1D4, TBC1D5, TBCD, TBX2, TBX21, TBX6, TBXA2R, TCAF2, TCF19, TCHH, TCN1, TCP11L2, TCTN2, TDP1, TDRD9, TENM3, TENT5A, TENT5C, TESC, TFF1, TGM1, TGM2, THADA, THBD, THEMIS2, THOC6, THSD4, THSD7A, THY1, TICRR, TIMELESS, TIMP3, TINCR, TIPE3, TJP3, TK1, TLN2, TLR3, TLR4, TM4SF20, TM4SF4, TM7SF2, TMC8, TMCC3, TMEM102, TMEM106A, TMEM130, TMEM150A, TMEM151A, TMEM154, TMEM171, TMEM179, TMEM184A, TMEM221, TMEM237, TMEM243, TMEM37, TMEM38A, TMEM40, TMEM52, TMEM59L, TMEM74B, TMEM86A, TMSB4Y, TMTC2, TNC, TNF, TNFRSF10D, TNFRSF13C, TNFRSF1B, TNFRSF25, TNFSF15, TNFSF9, TNK1, TNNC1, TNS4, TOP2A, TOX, TOX3, TP53, TP53INP1, TP53INP2, TP53TG3D, TPBG, TPH1, TPPP, TPRG1L, TPX2, TRABD2A, TRAIP, TRAPPC9, TRDMT1, TRIB2, TRIM22, TRIM29, TRIM54, TRIM62, TRIM71, TRIM72, TRIM74, TRIP13, TRO, TROAP, TRPC6, TRPM6, TRPS1, TSC22D1, TSPAN1, TSPAN10, TSPAN18, TSPAN2, TSPAN5, TTC27, TTC28, TTK, TUBA1B, TUBGCP3, TXNIP, U2AF1, UBE2C, UBE2QL1, UBE2S, UBE2T, UCP2, UGT1A1, UGT1A6, UGT1A7, UGT1A9, UHRF1, ULBP2, ULBP3, UNC13D, UNC5B, UNK, UPK1B, UPK3B, USH1C, USH1G, USP2, USP6, USP9Y, UTRN, UTY, VANGL2, VAV3, VCAN, VDR, VEPH1, VGF, VIL1, VNN1, VPREB3, VPS13B, VPS52, VRK1, VRK2, VSIG1, WASF3, WDHD1, WDR4, WDR62, WDR76, WIPF3, WIPI1, WLS, WNT11, WNT2B, WNT5A, WNT7A, WNT9A, WSCD1, WWOX, XAGE1A, XAGE1B, XDH, XRCC2, XXYLT1, YPEL2, YPEL3, ZC4H2, ZCCHC18, ZCCHC24, ZDHHC11B, ZDHHC22, ZFHX2, ZFP69B, ZFY, ZFYVE1, ZGRF1, ZMAT3, ZNF10, ZNF221, ZNF28, ZNF280A, ZNF284, ZNF30, ZNF345, ZNF350, ZNF354C, ZNF365, ZNF367, ZNF391, ZNF416, ZNF420, ZNF432, ZNF44, ZNF440, ZNF468, ZNF485, ZNF502, ZNF511, ZNF525, ZNF528, ZNF529, ZNF540, ZNF568, ZNF570, ZNF571, ZNF583, ZNF585A, ZNF585B, ZNF600, ZNF613, ZNF616, ZNF697, ZNF704, ZNF711, ZNF774, ZNF808, ZNF813, ZNF816, ZNF829, ZNF841, ZNF843, ZNF845, ZNF850, ZNF853, ZNF880, ZNFX1, ZNRF3, ZRANB3, ZSCAN18, ZWINT
